Source: Rummagene, which extracts columns of genes from supplementary tables. Genes are given as human symbols even where the study used another organism, and not in the table's order.

Genes (44): ADAM19 AXIN2 BAALC BCAS1 CARD16 CD200 DAB2 DLL1 DLX1 DOCK8 EDA ENTPD1 ETV1 F3 FAM81A FECH FGL2 FRMD6 GFRA1 GRIN2A HACD4 ITGA10 MARCHF3 NEXN NTRK2 PCDHA2 PDE1C PDE3B PHKA1 PTHLH PTPRD RNPC3 RUFY2 SLC2A12 SLC5A3 ST6GAL2 SYNPO2L TMEM100 TMEM215 TNFRSF8 UNC5B USP42 VEPH1 ZNF780A
Column: jcav08p3538.nxml--Genes
Caption: Of **3**  The putative target genes of the most highly dysregulated miRNAs in spheroid- forming cells compared with primary cancer cellsSYNPO2LPDE1CGFRA1ADAM19DAB2ENTPD1DOCK8CD200F3NEXNCARD16VEPH1TNFRSF8FGL2MARCH3FRMD6EDAPTPLAD2USP42SLC5A3AXIN2FECHPTPRDPHKA1FAM81ANTRK2BCAS1TMEM100ITGA10PDE3BUNC5BDLL1PTHLHTMEM215PCDHA2SLC2A12RNPC3ZNF780ADLX1RUFY2ST6GAL2BAALCETV1GRIN2A

Paper: PMC5687169
